Paper: PMC13726428
Source: Rummagene, which extracts columns of genes from supplementary tables. Genes are given as human symbols even where the study used another organism, and not in the table's order.

Column: jciinsight-11-200594-s029.xlsx-Figure_2A-Unnamed_2
Genes (24): ITGB4, TG, ITGAX, ITGB2, ITGB5, ITGAM, ITGA5, ITGB3, SLC5A5, ITGA6, ITGA2B, ITGA3, ITGA4, ITGB7, ITGA1, ITGAV, ITGB6, ITGA2, ITGAL, TPO, THRB, THRA, TSHR, ITGB1

Column: jciinsight-11-200594-s029.xlsx-Highlighted_Upregulated_5-Gene
Genes (12): ZEB1, COX6C, HMGCS1, MX1, GCLM, PIK3CB, GLS, VEGFB, IFITM1, IFI6, IFIT2, LDHA

Column: jciinsight-11-200594-s029.xlsx-Highlighted_Upregulated_4-Gene
Genes (27): SOX2, CTNNB1, CTHRC1, GLS, CCND1, ITGB5, HES1, GCLM, OAS3, MET, DUSP1, OAS1, TUBB2B, CD44, SDHD, ACADVL, FN1, MMP2, EGFR, PDK4, DNER, COL9A3, SMAD3, ME1, CDK6, ITGAV, GDF3

Column: jciinsight-11-200594-s029.xlsx-Highlighted_Upregulated_2-Gene
Genes (17): IFIT1, IFI44L, ME1, ISG15, ACADVL, OAS3, MX1, GBP1, CD44, OAS1, TUBB2B, IFI6, XAF1, STEEP1, IFIT2, OAS2, CCDC85B

Column: jciinsight-11-200594-s029.xlsx-Highlighted_Upregulated_3-Gene
Genes (11): IFIT2, MT-ND6, TP53, MX1, NDUFB4, MT-ND4L, NDUFA8, MT-ND3, IFI6, IFI44L, IFIT1

Column: jciinsight-11-200594-s029.xlsx-Highlighted_Upregulated-Gene
Genes (15): IFIT2, ISG15, HMGN5, MX1, ESM1, OAS1, IFI6, SDHD, HES1, GLS, PEDS1-UBE2V1, IFI44L, IFIT1, GCLM, OAS2

Column: jciinsight-11-200594-s029.xlsx-Highlighted_Downregulated_4-Gene
Genes (19): ITGAV, CTNNB1, CDK6, SMAD3, CD44, OAS3, MMP2, HES1, EGFR, GCLM, ME1, DUSP1, ITGB5, ACADVL, OAS1, GLS, MET, CCND1, FN1

Column: jciinsight-11-200594-s029.xlsx-Highlighted_Downregulated_5-Gene
Genes (8): COX6C, HMGCS1, LDHA, GLS, PIK3CB, GCLM, ZEB1, VEGFB
